Paper: PMC10343447
Source: Rummagene, which extracts columns of genes from supplementary tables. Genes are given as human symbols even where the study used another organism, and not in the table's order.

Column: Data_Sheet_7.PDF-0-BTNL3
Caption: positively correlated with several immune checkpoints, such as CD28, CD96, IL2RA, PDCD1, TIGIT, PVR (**Supplementary Figure S7**)  Differentially expressed immune checkpoints genes between the high- and low-score groups  Click here for additional data file
Genes (30): BTNL9, CD160, CD200, CD200R1, CD209, CD226, CD27, CD274, CD276, CD28, CD40, CD40LG, CD47, CD70, CD80, CD86, CD96, CEACAM1, CTLA4, HAVCR2, ICOS, ICOSLG, IDO1, IL2RA, KIR2DL1, KIR2DL3, KIR2DL4, KIR3DL1, KIR3DL2, KIR3DL3

Column: Data_Sheet_3.PDF-0-TEN
Caption: risk groups, the top ten genes with the highest mutation frequencies were depicted in **Supplementary Figure S3**  Gene mutation features in TCGA-GBM dataset  Click here for additional data file
Genes (7): ATRX, CD226, FLG, NF1, RAPGEF5, TP53, TTN

Column: Data_Sheet_5.PDF-0-INHBA
Caption: expression of GDF15, BMP1, TGFβ1, INHBB, LEFTY1, and BMPR1A between the high-and low-score groups (**Supplementary Figures S5, S6**)  Differentially expressed TGF-β family members between the high- and low-score groups  Click here for additional data file
Genes (10): BMP10, BMP15, BMP5, BMP7, GDF3, GDF5, GDF9, INHA, TGFB1, TGFB3
